Paper: PMC10675905
Source: Rummagene, which extracts columns of genes from supplementary tables. Genes are given as human symbols even where the study used another organism, and not in the table's order.

Column: 12950_2023_366_MOESM1_ESM.docx-1-Target_gene
Caption: buffer, and protein concentration was determined using the DC Protein Assay Kit (500 − 0**1**)  Supplementary Material 1: Table 1. Primary and Secondary antibodies. Table 2. Primer list
Genes (10): CCL2, ICAM1, IL6, MMP1, MMP11, MMP2, MMP8, SELE, TIMP1, TIMP2
